Paper: PMC3159974
Source: Rummagene, which extracts columns of genes from supplementary tables. Genes are given as human symbols even where the study used another organism, and not in the table's order.

Column: msb201135-s2.xls-Table_1_Genes-Gene_Symbol
Caption: Data Set 1
Genes (1468): ENTPD3, CA2, ST6GALNAC5, SLC35C1, B3GALT4, DHFR, GAPDH, SLC7A10, SLC7A6, MT-ND3, RRM1, EXTL3, AOC2, NEU1, ATP6V0D2, PRDX2, SLC35B2, MPST, SHMT1, B3GAT3, SLC12A3, SLC7A2, C1GALT1, ATP5F1D, SC5D, A4GNT, ME1, MTMR3, SLC38A4, ACADM, SLC2A1, NOS1, PTGS2, CD38, NDUFV3, CYP4A11, GCDH, CHST13, ALDH3A2, ABCC5, AGPAT4, INPP5A, HKDC1, NDUFS4, UGT2B4, GOT1, ALOX12, SOD2, AGXT2, ANPEP, GAD1, AMD1, NNT, SLC25A10, SLC3A1, PFKFB3, ALPL, NADSYN1, SLC1A4, PSAT1, SLC27A3, LCT, PFKP, NT5C1B, DNMT3B, PLCH2, GBGT1, ATP8A1, HAAO, SLC16A1, SLCO2B1, LDHC, MTHFD1L, COX5A, PDE4B, SLC5A8, ATP1B3, GALNT4, AMY2B, GPD1, SETDB2, MTHFS, NDST2, SLC17A4, PIGL, PLA2G6, ATP6V0A1, DBT, SYNJ2, SLC26A11, CRAT, PIGB, ABCC4, NPR1, PIGZ, PLCD4, ACSL4, B3GNT4, GYS1, P4HA2, DPYD, DNMT3A, PIGM, AK1, OXCT2, EXT1, PLD1, CHSY1, MTR, PGM3, ITPKB, SLC28A2, PIGO, PRDX3, ALDH9A1, FLAD1, PKLR, COQ6, GPI, MPO, HADH, HCST, B3GALT6, SLC7A7, AMY1A, ABCC3, BCAT1, PYGL, DPYSL3, NDUFA7, HMBS, DOT1L, RPN1, SLC27A5, B3GNT3, TXNRD2, PIGT, GMDS, GPX6, HGD, NPR2, SLC6A7, FUCA1, GK, TKT, MAN1A2, MSMO1, B3GALNT1, KHK, CYP2D6, CPT1B, CYP2A6, PHGDH, PDE6B, GANC, PLCL1, MMUT, SLC22A3, ATP5MC2, ALAS2, FASN, ACAD8, AQP8, UROD, CHST14, SLC38A3, GALNT8, QPRT, PRDX1, HIBADH, NDUFB9, ASMT, ACHE, HS3ST4, NDST1, ATP1A1, MGAT1, ACAT2, SEPHS1, UCP2, ACOX3, PDE6H, CLC, ATP5MC1, ATP2B4, TYMS, SPCS1, PPOX, SLC43A2, SLC43A1, TMLHE, MOGAT2, ATP10A, GLO1, CHIT1, XYLB, GSTM1, TYMP, ALPI, NT5M, PGLS, SLC8A1, PIPOX, NOS3, NAGS, ENTPD6, IDH3B, NDUFS3, GAPDHS, ACYP2, PTGS1, NT5E, MLYCD, PLA2G2E, SLC27A1, COX8A, LIPC, PYCR3, TUSC3, AASS, GLRX, PHYH, SLC25A26, PGM1, SCP2, COX6A1, HS3ST3B1, PDE4D, GCNT2, GNS, ALG5, CYP24A1, PIK3C2B, ACACA, SLC36A1, ACP2, DGAT1, SLC7A8, PIP4K2A, SLC8A2, HSD3B7, GBE1, PIGF, AK5, SLC28A3, GLCE, PLPBP, ACOT12, GUCY1B1, NUDT9, ATP6V1A, CYP17A1, ATP5F1C, SLC38A2, STARD3, ACO1, PIGQ, CAD, IDH3A, NDUFB6, TM7SF2, SLC1A5, SLCO1C1, DHODH, PLA2G2A, CHST12, PI4K2A, CA3, SLC24A2, GART, SLC20A1, FOLR3, AK3, DOLPP1, PDHB, TPK1, AMT, NDUFA9, PNPLA4, ACSL5, FPGS, GNPDA2, GUCY2C, SLC8A3, DAD1, HSD3B2, RPIA, SLC13A1, ACSM1, PDE9A, RHAG, GALNT2, IREB2, MAT2A, PAFAH1B2, SUV39H1, ALDH7A1, DGKE, UEVLD, PDE5A, MVK, HAGHL, MCCC2, UQCRQ, HMOX2, GALNT10, CS, MPI, CYP2E1, PGD, SLC26A8, SEC11A, CHSY3, COX4I2, TPI1, CYB5D1, BPNT1, SLC17A8, PANK2, AGPAT2, SQLE, FECH, MGAT4B, CA7, NDUFV1, NNMT, ATP5MG, AICDA, ADCY8, ACOX1, ECH1, NAGLU, GLS, GBA1, COASY, SLC17A2, DPM3, PLCB1, CPT1A, CA13, KDSR, B4GALT3, PIK3R5, SLC25A1, RDH11, PC, PTDSS2, MCEE, CYP2C18, COX7B2, CDO1, ATP5MF, SMPD3, GGT5, CYP7A1, CA5A, CA14, SLC5A6, NMNAT3, AMY1B, SUCLA2, NDUFC1, SLC25A21, SLC25A16, GCLC, NDUFB5, SLC4A5, PLCG2, ACLY, MGAT5, SLC23A1, CTPS1, ATP6V0A2, CHKB, PDXK, SLC9A7, NSDHL, ENTPD4, GLDC, PFKFB2, SLC12A4, GAMT, GNE, ABO, AMY2A, GUCY2D, HAS2, PIK3C2A, EHMT2, DGKA, DLD, ATP2B1, GAL3ST1, SHMT2, FPGT, AGMAT, GPT2, ADSS2, AGL, UMPS, MMAA, KYNU, COX7A2L, PLOD3, ENO1, MVD, GATM, AK2, ATP1A2, ST3GAL1, SUCLG1, COX7A2, CRLS1, EBP, GSTZ1, GLUD1, SLC12A2, SLC25A12, SETD7, GUK1, LDHAL6B, SLC2A11, MT-ND4, NDUFS2, ST8SIA5, SLC16A3, SETDB1, INMT, PIGW, NT5C3A, SOD3, SLC5A1, ATP6V0E1, ADH4, COX6B2, PLCD3, IMPA1, G6PC2, NDUFAB1, ADCY10, SLC2A5, HPRT1, FCSK, GALK2, STS, KYAT1, SLC35A1, MT-ND1, CA1, SLC5A3, GCNT3, B3GALT5, ASPA, ASNS, LIPG, PCYT2, PFKFB4, CYP1B1, PYGB, AKR7A2, SLC1A1, SLC6A8, SLC1A2, PTS, ALDH1A1, CPS1, VNN2, ATP1B1, BAAT, SCLY, XDH, MT-CO3, CLYBL, CYP11A1, MCCC1, SLC17A1, SDR16C5, EHHADH, ACAA1, SRD5A2, B3GNT6, DGKH, UPP1, GALNT3, ST8SIA1, PTDSS1, FH, NDUFA10, NUDT2, TALDO1, MT-ND4L, UROS, FBP2, COX4I1, ECHDC2, BTD, NDUFA13, IMPDH2, PCK1, SAT1, ADCY4, PLCB3, UPB1, UAP1, SUOX, ATP6V1D, CDA, SLC5A11, NDUFA6, UST, SARDH, SULT2B1, CYP4F12, DCK, MDH2, GYS2, PNMT, G6PD, ATP6V0C, SLC19A2, TMEM54, PTGES, CKMT2, GPAA1, PYGM, SLC17A6, ABCA1, GPD2, HS2ST1, GALNT14, SLC18A2, PLCB4, PLPP1, PGK2, SLC7A3, PAFAH1B3, SLC4A7, PCBD1, LPL, FBP1, ATP6V0D1, SLC16A2, HS3ST1, SLC6A13, PIK3CA, IDS, UGT1A10, LGSN, SLC13A4, ACADS, ITPKC, PIK3CG, HSD17B8, AKR1C4, ALDH4A1, CA4, DMGDH, SLC5A5, GFPT2, ALDH18A1, OPLAH, PLCZ1, PYCR2, PLA2G7, SLC16A10, HMGCL, NDUFS6, OXCT1, GCNT1, ABCB4, NT5C2, INPP5B, ATP6V0B, PLCD1, NDUFS7, HPGDS, ETNK2, ALPG, ALDH1A3, KMT5A, CHST7, PMM2, ATP5F1A, GPAM, RRM2, TYRP1, ADK, PIGH, NT5C, ENGASE, CDIPT, B4GALT2, CYP4F8, ATP6V1B1, PLA2G2F, SPHK2, BLVRB, PIK3C2G, HSD11B1, LRAT, GMPR2, HK3, B4GALNT1, FUT3, B3GNT8, RDH16, ADH1C, IDI1, ALDOB, PLA2G3, ALOX15B, GMPR, ITPA, BHMT, TKTL1, MAN1C1, XYLT2, PPCDC, PDE1C, PRODH, DGKI, IDH1, PGAP1, PTGDS, CANT1, SLC25A2, DHCR7, SLCO1B3, PPCS, PFKFB1, COQ2, ETNPPL, PFKL, SDHB, IDH3G, CH25H, SLC6A14, AMDHD2, SLC2A7, SEC11C, ENO3, UCK2, CHST4, MT-CO1, SLC18A1, CHDH, PDE1A, COMT, GYG2, ADH1B, B4GALT7, DEGS1, NANS, HK2, PCYT1A, LDHD, MDH1, UXS1, DDOST, SLC37A4, ADSL, NDUFA3, SLC25A15, GPX2, MAN2C1, FUCA2, ITPKA, ACSS2, CYP2C9, DDC, CYP2C19, NMNAT2, HSD17B7, PGS1, SLC7A11, NSF, SLC12A5, SLC25A6, ENPP1, GCAT, BCO1, ETFA, SLC7A1, GSR, RDH12, GGPS1, ALAD, ARG1, CYP7B1, SDS, HS6ST2, GRHPR, NDUFB4, A4GALT, CTH, NME3, TST, PLA2G1B, NUDT5, CYP1A1, CKMT1B, COX6A2, PLPP2, SLC5A10, ADCY9, ACOT8, THNSL1, PIGN, MT-CYB, AGPS, SLC25A14, ARSB, OCRL, ADCY7, MT-ND6, TGDS, CYP27B1, ST6GALNAC2, PIGK, ADSS1, KMT2C, INPP1, SLC16A8, SLC25A20, CNDP1, ASL, THTPA, UGDH, HS3ST2, MTHFR, G6PC1, GLA, GCNT4, COQ3, ACAD9, NDUFB7, BPGM, CHST6, SLC26A1, SLC24A1, ST6GALNAC1, ATP6V1F, MGST2, NDUFC2, MAT1A, AKR1B1, ADHFE1, TRDMT1, ALDH6A1, DGAT2, GLS2, RPN2, ATP1B2, SLC2A4, GALK1, CYP2F1, ADCY1, UPP2, PIK3R3, ALDH1L1, GPX4, PI4KA, PGAM1, EXTL1, NDUFB1, GMPPB, CMAS, NDUFB8, SLCO4A1, CYP11B2, GALNT1, ASAH1, SLC13A2, CYP4F2, NDUFB10, DPM2, ABCC1, SLC5A12, RBKS, UGT2B28, SPTLC1, SLC6A6, PDE11A, SLC23A2, FTCD, PLA2G4A, AKR1D1, ARG2, GALNT15, PIP5K1C, PDE3B, SLC24A4, MTAP, CSGALNACT2, CERK, IP6K3, HSD17B1, SLC9A3, SLC25A13, CPOX, GFPT1, MGAM, ACY1, GOT2, UCK1, SLC22A2, ATP6V1C1, ME2, DGKQ, UQCR11, UGP2, GUCY2F, UQCRFS1, PEMT, ALDOC, ST6GAL1, MCAT, INPPL1, PCCB, TK2, AOC3, PIK3C3, GCK, GPAT4, NDUFS8, PPAT, LCAT, SLC4A9, FAH, GFUS, UQCR10, COX6B1, HSD3B1, SLC6A1, ADCY2, ETFB, NDUFS1, SLC26A2, AGXT, SULT1A2, SLC9A5, PDE7A, DAO, BLVRA, PDE2A, SLC14A2, SUCLG2, DCXR, HPD, SLC2A9, HLCS, PAPSS1, CYP51A1, NDUFA8, GAD2, SOAT1, OTC, SLC1A3, ACMSD, SLC2A3, GK3, PAH, CYP3A7, XYLT1, SLC35B4, SLC35D1, CTSA, SLC6A3, SLC25A22, SLC4A8, ATP6V1E2, SLC3A2, DDO, SDHA, NEU4, CKM, ALAS1, ECHS1, PISD, CHST2, SLC19A1, PNPO, HADHA, ATP2B3, LTA4H, GLUL, SLC22A4, DGUOK, TK1, TAT, MOGS, PMVK, PANK4, EPX, SUV39H2, NME7, NDUFA1, ADCY5, COX7A1, GLUD2, PIK3CB, MAN1A1, SLC9A8, HS6ST3, DUOX2, ACAD11, NME1, HMOX1, ALOX12B, AANAT, DPYS, IDI2, INPP4B, ALDH1A2, CKB, PTGES2, SGPP1, CHPF2, PSPH, PIK3CD, SLC26A3, CROT, PIK3R2, GCH1, ACO2, HEXA, SLC18A3, HS3ST6, ADH5, NDUFB3, PRODH2, GUCY1A2, PGAM2, SLC35D2, MTHFD1, SLC6A5, ENPP3, UCP3, CA9, CYP3A4, GNPNAT1, PDE1B, PDE8A, GNPDA1, PFAS, ADCY6, SLC15A2, AK7, SLC26A9, IMPA2, RDH13, SLC7A9, MANBA, AGPAT5, SLC17A5, ISYNA1, ATIC, EHMT1, HMGCS1, TKTL2, CHAT, AMY1C, ELOVL4, PLPP3, DPYSL2, GGH, CAT, SLC26A4, GNPAT, SLC27A2, AKR1A1, DGKZ, B3GNT5, CHKA, ADA, SDHD, ATP5PF, DPAGT1, RHBG, HIBCH, CYP2C8, PI4KB, PLCH1, HSD11B2, GLRX2, SLC25A18, ACYP1, MGST3, SLCO1B1, COX8C, ECI1, SLC34A2, ADH1A, ALG2, TPO, IPMK, SLC2A8, PIGU, ATP4B, CHST5, CHST11, HMGCR, IP6K2, GAA, LDHA, MOGAT1, SLC9A4, PANK1, SLC24A3, CYP46A1, DLAT, PDE6C, SLCO1A2, AACS, SLC35A3, ALOX5, INPP5J, GPT, CHPT1, SLC29A2, ATP1A4, EXTL2, ADCY3, CYP11B1, RFK, GPX1, B3GNT7, SLC46A1, FOLR1, OLAH, SLC17A3, ACOX2, RWDD2A, AKR1C1, ST3GAL3, PLCG1, DHCR24, ATP4A, PIK3R1, SLC25A27, PGM2, CYP1A2, SLC22A5, ADH6, PLOD2, PGGHG, TCIRG1, ETNK1, SLC14A1, PRPS1, APRT, RENBP, AMPD2, FUT1, MT-ND5, PDXP, PIP5K1B, IDUA, CPT1C, SULT1A1, HAGH, SLC2A2, ATP5F1E, MGAT2, SLC10A2, SLC13A3, AQP9, CYP3A43, AGA, ESD, GALNT12, SLCO3A1, SLC4A1, OGDH, PHOSPHO1, LGALS13, PNLIPRP1, PGK1, SLC12A6, SLC29A1, NAGK, CYP21A2, ALDH5A1, SLC2A10, PIP4K2B, SLC38A1, HMGCS2, MGLL, SLC35A2, ENO2, B4GALT1, PIGA, SRM, CYP8B1, SLC16A7, AOX1, NDUFS5, SLC19A3, SLC5A7, PLOD1, PAFAH2, G6PC3, CHPF, CMPK1, FUT9, PFKM, SGMS1, ME3, PLA2G5, AUH, MAOA, ETFDH, RDH10, UQCRC1, DCT, TDO2, PRPS1L1, IDO1, CYP27A1, CHIA, TPH2, TPH1, CERT1, PDE6D, NEU2, CYC1, PDHA1, ABCB11, SLC26A6, PCYT1B, OAT, INPP5E, SLC6A4, SLC4A4, SLC26A7, MAN1B1, SLC25A3, GALC, PIGX, DTYMK, GMPPA, ALG10, PIGV, PRPS2, UROC1, ATP5F1B, PDHX, B3GAT1, TXNRD3, PIP5K1A, NDST3, SLC13A5, SLC1A7, DPM1, PAICS, UGT2B7, CYP3A5, DGKB, DGKD, HSD17B10, ST6GALNAC6, ST3GAL2, MT-CO2, ST3GAL4, CEPT1, PDHA2, ALG12, HMGCLL1, BCKDHB, BHMT2, HSD17B4, GLB1, PLD2, SLC2A13, NDUFA5, SI, EXT2, INPP5D, CA12, PLA2G10, SLC5A9, GNMT, GMPS, PDE6A, NADK, SULT1A3, ATP6V1G1, SLC10A1, SLC12A1, GALNT9, COX7C, PIGP, LTC4S, ALDH3A1, AMACR, PDE4A, PAPSS2, NDUFA11, MOXD1, COX7B, HS6ST1, H6PD, ATP5ME, MGAT3, SLC9A2, ACSS1, GUSB, CYBRD1, SLCO2A1, DGKG, PPA1, GALNT5, GALNT11, PLA2G2D, ATP6V0A4, AGPAT3, BBOX1, SLC6A9, SLC17A7, SPCS2, SLC25A4, NDUFV2, SPCS3, NAGA, ATP6V1H, ATP6V1G2, SLC4A3, AADAT, NME4, HSD17B3, SLC38A5, ARSA, GPX3, ATP6V1C2, PLCE1, PLCXD2, ACSL3, HADHB, SOD1, SGPL1, TH, LDHB, SLC33A1, ATP6V1E1, CYP2A13, MDH1B, UQCRC2, CDS1, LIPF, ALG3, TBXAS1, SLC2A14, CSGALNACT1, MAT2B, ATP5PD, COX6C, CBS, FADS1, PTEN, ENPP2, ALOX15, RDH8, ATP5MC3, TXNRD1, PIP4K2C, PTGR3, UQCRH, ATP1B4, TREH, SULT1E1, ACACB, BCKDHA, PIGC, SLC34A1, HS3ST5, SLC1A6, P4HA1, SAT2, GK2, ADH7, RDH5, HDC, SLC25A5, HSD17B2, PKM, AADAC, ACAT1, ALG1, SLC22A1, MAOB, AHCYL2, QDPR, ABAT, ALDH1B1, SLC25A11, ALDOA, GALNT7, ENTPD1, ATP6V1G3, ST6GALNAC3, SLC28A1, SLC29A3, PDE8B, CBR1, COX5B, ACSL1, PTGIS, ACOT2, IP6K1, SCD, MANSC1, SLC6A11, MIOX, MTHFD2, MAN2B1, UAP1L1, PLA2G12A, HAL, PNLIPRP2, VNN1, TYR, P4HB, GGT1, DLST, SLC6A12, SRD5A1, MAN2A2, PAFAH1B1, SLC25A19, ATP5PB, GALE, SLC7A5, HAS1, B3GNT2, CTPS2, SULT2A1, GDA, LALBA, SLC5A2, IVD, LDHAL6A, AHCYL1, ODC1, HAO1, COMTD1, PCK2, PDE6G, SLC4A10, ASS1, HAO2, PDE10A, UGCG, CA5B, GCSH, AHCY, NDUFA12, ACP1, HEXB, MT-ND2, PIGS, CYP39A1, SLC34A3, DUOX1, FUT8, GALNT6, SYNJ1, PDE4C, PYCR1, ALG8, INPP4A, PIGG, DNMT1, SMS, SPTLC2, B3GAT2, UGT2B17, ACY3, DUT, LSS, AMPD3, IDH2, UQCRB, ALDH3B1, NDST4, COQ7, NDUFB2, NOS2, ACAD10, ALG6, PLCB2, AMPD1, NMRK1, CYP19A1, CYP4F3, FDPS, PMM1, CPT2, HNMT, MAN2A1, HK1, ALDH2, CDS2, GALT, GBA3, BCAT2, SORD, CES2, SLC32A1, GCLM, UGT1A8, ASRGL1, B4GALT5, GSS, MGAT4A, PPA2, SLC2A6, NME2, HS3ST3A1, ATP1A3, GALNT13, PCCA, SGSH, PANK3, COXFA4, ENTPD2, SLC27A4, UCP1, GUCY1A1, SLC20A2, FDFT1, PDE3A, SPR, ALDH3B2, PDE7B, RDH14, SDHC, DBH, BDH1, ATP6V1B2, RPE, SLC2A12, PIKFYVE, GYG1, IMPDH1, ENTPD5, FADS2, SLC12A7, GALNS, SLC9A1, SLC4A2, CSAD, PNLIP, NDUFA2, SLC6A2, ST3GAL6, ST3GAL5, ATP2B2, CHST3, DCTD, NMNAT1, ALPP, HAS3, AGPAT1, SEPHS2, NME6, ACADSB, CHST1, KMO

Column: msb201135-s2.xls-Table_2_Cancer_Cytostatic_Genes-Gene_Symbol
Caption: Data Set 1
Genes (62): LSS, DHCR7, DHCR24, SC5D, RRM1, PPA2, GPD1, HMGCR, DEGS1, EBP, PYCR1, TXNRD1, PEMT, TYMS, PLD1, NSDHL, SOAT1, CAD, GART, CDS1, PNP, PPAT, ACACA, FDPS, UMPS, PMVK, GMPS, SPTLC1, CTPS1, ADSL, CDIPT, MSMO1, FDFT1, GPAM, CMPK1, MVK, MVD, SPTLC2, RRM2, SQLE, NT5C3A, SGMS1, TM7SF2, PFAS, GUK1, DHODH, ATIC, NME4, LPL, SLC37A4, CDS2, SLC29A1, CYP51A1, DHFR, KDSR, FASN, PAICS, SLC25A26, PISD, PTDSS1, HSD17B4, RPIA

Column: msb201135-s2.xls-Table_3_Cancer_Syn_Cyt_Pairs-Gene_Symbol_1
Caption: Data Set 1
Genes (13): SLC25A10, FECH, CPOX, CEPT1, PGD, PC, SLCO1B1, FH, PTDSS2, G6PD, PGLS, ALAD, PCYT2

Column: msb201135-s2.xls-Table_3_Cancer_Syn_Cyt_Pairs-Gene_Symbol_2
Caption: Data Set 1
Genes (11): SDHA, PTDSS1, RPE, SDHC, UROS, SDHD, FH, UROD, HMBS, SDHB, PPOX

Column: msb201135-s2.xls-Table_11_Cytostat_Genes_Groups-Gene_Name
Caption: Data Set 1
Genes (52): PFAS, TYMS, MSMO1, CDS1, PAICS, CAD, HSD17B4, SQLE, SPTLC2, CYP51A1, LSS, GPD1, FASN, SC5D, SPTLC1, EBP, PISD, CDIPT, MVD, GART, PMVK, SLC37A4, ACACA, RRM2, TXNRD1, LPL, TM7SF2, RPIA, KDSR, FDPS, GMPS, RRM1, DHFR, SGMS1, DEGS1, GUK1, HMGCR, PYCR1, DHODH, DHCR7, GPAM, DHCR24, MVK, UMPS, FDFT1, ATIC, CMPK1, CTPS1, PPAT, SOAT1, NSDHL, ADSL

Column: msb201135-s2.xls-Table_12_Cyt_Syn_Groups-Gene_Name_1
Caption: Data Set 1
Genes (60): PTDSS2, ADH5, PPA1, FH, ARG1, AMD1, GUSB, PGM3, SLC25A10, ATP6V0C, ALAD, SLC6A14, ALDH9A1, OAT, IMPA1, PGD, SLC17A5, IMPDH1, UGP2, ATP6V1D, ACAT2, GYG1, PLA2G2A, CEPT1, ABAT, SLC37A4, ADSS1, SLC16A10, SLCO1B1, IDI1, ATP6V0B, AK5, SHMT1, G6PD, DCTD, AGXT, PGLS, NAGK, SLC20A1, GYS1, ATP6V1A, PCYT2, MTAP, ACLY, ODC1, ATP6V1H, ATP8A1, PGM1, GOT1, DGAT2, KHK, PPCDC, HMGCS1, PC, MTHFD1, GLO1, CPOX, SCD, CS, FECH

Column: msb201135-s2.xls-Table_12_Cyt_Syn_Groups-Gene_Name_2
Caption: Data Set 1
Genes (70): DGAT1, ALDH18A1, SLC16A1, SRM, NAGK, UROS, IDI2, SUCLG1, SHMT1, GYS2, PGLS, RPE, SLC25A1, ATP6V0E1, ATP10A, UGDH, PTDSS1, ALG5, SCD, PCBD1, ATP6V1F, COASY, PPOX, ALDH5A1, ADSS2, SLC38A2, PPCS, AACS, PAH, SLC16A10, SDHD, GUSB, PNP, SDHC, NME2, G6PD, SLC5A6, GRHPR, UROD, SDHA, PGD, HMBS, SOD1, ATP6V1D, SDHB, MTHFD1, PLA2G6, GLO1, UGP2, IMPA2, HMGCS2, GYG2, SLC17A5, FH, IMPDH2, PPA1, SLC20A2, PGM2, CHPT1, ATP6V0C, DUT, ATP6V0B, ATP6V1H, SLC25A16, PC, PGM3, QDPR, GOT2, ATP6V1A, NME1

Column: msb201135-s2.xls-Table_13_Karyotype_Deletions-Gene_Symbol
Caption: Data Set 1
Genes (1470): SLC38A5, AGPAT5, CDA, HS3ST2, SLC4A3, TXNRD3, NDST4, ATP1A2, SLC3A2, GCNT4, SLC20A1, HAO1, NDUFB2, SLC2A3, AKR1C4, ME2, PI4K2A, SLC35B2, ATP1A1, NT5C1B, SLC2A1, SLC36A1, CD38, PLCE1, SLC4A8, PRDX1, AK4, DBT, DPM1, HSD17B10, LGALS13, LDHAL6A, GUCY2F, PIK3R5, SLC22A2, ACYP1, GK2, GALNT12, NDUFS3, SETDB1, EBP, AKR1B1, NMRK1, UQCRQ, COX5B, COMT, SLC25A26, PDE3B, HS3ST5, GALNT5, MT-ND6, OPLAH, HKDC1, ALG10, CYP2A6, BCAT1, CKMT2, SULT2B1, AK7, IDS, STS, B3GNT5, GLO1, DPAGT1, GUCY1B1, ENPP3, TK2, SLC23A2, ACACA, NADK, RDH8, CSAD, COX6A1, SLCO1C1, INPP5B, IDH3G, AMY2B, PLCH1, PFKP, PLCB1, SLC25A11, DCXR, PDE4A, TST, ATP6V1G1, UQCR10, MGLL, SLC5A9, PDE6B, PIGV, CHST5, ASRGL1, SOD2, DPM3, SLC1A4, SLC38A1, NDUFAB1, PDE6G, CERT1, IDH1, SLC8A2, SEPHS2, SAT2, SLC4A4, ASMT, GALNS, SLC25A14, NDUFS1, MMUT, SLC3A1, PFKM, COX7A1, SLC28A3, TUSC3, FBP2, BBOX1, NMNAT3, INPP1, MVD, HPGDS, GBA3, ATP1B1, PFKFB3, SCD, ABCC5, PIGC, CHST11, FUCA1, GNPDA2, CYP2C18, CPT1B, ACSL5, SLC38A3, SLC1A1, PNLIPRP2, MT-CO1, PCK2, PPOX, SLC4A5, MGAT5, LDHD, PDE1B, FAH, ALG3, PTGIS, SLC25A15, NDUFS5, GPX4, ALAS1, TKTL1, SLC13A5, AK1, CMAS, PKLR, GALNT8, IREB2, SULT1A3, ATP2B2, PDHX, SLCO1A2, CHST13, FH, PRODH, SLC10A2, SLC17A5, CHIT1, ACHE, PIGW, ALG12, HMOX1, HADHB, CYP3A7, SLC17A7, NDST2, PDE2A, ADCY4, EXT1, NDUFB10, NDUFA11, MAN2A2, GYG2, CHST1, BLVRB, CPOX, AGPAT4, ALG8, DGUOK, UGT2B4, UCP3, PLOD3, PLCD3, ETFA, PNLIP, SLC2A9, NUDT9, SULT1A1, AGL, AKR7A2, HADH, ST6GALNAC3, HSD17B3, SLC27A4, PCBD1, SQLE, GNE, SLC4A2, CA4, AKR1A1, ATP5ME, PAH, RHBG, PIGP, ALDH5A1, ALDH18A1, COX5A, MPST, ATP8A1, SLC43A1, GALNT9, INPP5A, AMDHD2, AGXT, SLC5A5, GNMT, AICDA, CTPS1, MGAT3, SLC20A2, PIK3CD, ASPA, UROS, ALDOC, UQCRB, ASNS, HADHA, SLC25A18, SLC12A4, ATP5MC1, CYP3A43, SLC16A7, DGAT2, ACOX2, UPP2, HAS3, FASN, GPD1, SLC1A3, GART, SLC18A3, GLB1, SLC35A2, UGT2B7, HAGH, GAA, ATP6V1G3, NDUFA6, SLC6A7, PDE6H, INPP5E, PRPS1, PLCXD2, COX7B2, PLA2G3, NNT, MT-ND1, GMPR, AKR1D1, PDE1A, PRDX2, SEPHS1, ALOX12, PDE4D, AMY1C, PLOD1, ST3GAL4, KMO, GYS2, ATP2B4, PAFAH2, DOT1L, IP6K1, ARG2, PLA2G2D, NDST3, PGGHG, ARSA, GUCY1A2, GCK, QPRT, PDXK, ASS1, HMGCR, APRT, AMT, NDUFB1, SRD5A1, DGKB, UQCRFS1, MSMO1, PDE6C, GOT2, TALDO1, SLC2A11, NME2, SLC25A2, GLRX2, SUOX, TREH, FADS1, ALG1, GANC, XYLT1, SLC26A2, DGAT1, NDUFV2, PGS1, SLC1A6, SLC28A2, GAD2, SLC38A4, HIBCH, FOLR3, SETD7, NDUFC2, GLRX, UGT1A10, DEGS1, SLC8A3, AGPAT2, GLUD2, UQCRC1, NMNAT1, MIOX, SLCO1B1, PYGL, PDE3A, SLC23A1, ST6GALNAC6, COX4I1, PGM3, SLC4A9, PLA2G7, PAFAH1B2, ATP6V0B, MDH1B, SDHA, HEXB, GALE, DDC, ATP5MC2, LGSN, ATP6V0D1, GBE1, SEC11C, GUCY2D, IMPA1, CYP7B1, INPP4B, SLCO4A1, SLC15A2, RDH10, SLC12A1, MT-ND2, NDUFV1, MGAT1, SLC6A12, ST3GAL2, MCAT, SLC4A1, ARSB, SLC26A3, SUCLA2, MTHFR, SLC8A1, ENO1, BCAT2, MOGAT1, ENTPD3, XYLB, AGPS, CYP11A1, AMY2A, PAFAH1B3, GSTZ1, CHST4, MAN2A1, SLC22A3, UGDH, NOS2, BPNT1, SLC26A6, ATP10A, SLC6A3, TPH2, SETDB2, GPX3, SDS, UMPS, UGP2, ACYP2, DHODH, GLCE, SLC2A5, SLC12A6, SLC24A1, NT5C3A, OXCT1, ABAT, NAGLU, ABCC3, NDUFB5, SLC25A27, MTHFD1L, FTCD, CEPT1, CYP11B1, SLC2A10, SLC35D1, ETFB, AK5, AGXT2, ACSL1, NT5M, ALOX12B, PIP5K1C, TPH1, SLC4A10, SLC16A10, HIBADH, DPYS, NDUFA5, DAD1, CH25H, SLC9A5, SLC35D2, FUT9, ADH1A, NAGA, CYP1B1, SLC6A11, CNDP1, PIGB, UPP1, LTC4S, TM7SF2, SLC13A4, NDUFA3, TXNRD2, SEC11A, NUDT5, MT-CYB, ECH1, SLC2A4, DHCR24, PTGS2, CANT1, IDH3B, B3GAT3, SDR16C5, SAT1, GLUD1, SLC1A7, SLC12A7, MCCC1, COX8C, FUCA2, CHDH, CA5A, ABO, FUT8, NDUFA8, SLC5A2, ALDH1A3, RPN1, GAD1, ENO3, A4GALT, CHKB, PYCR2, UQCR11, BPGM, SULT1E1, PNP, GALNT4, ALDH3B2, SLC37A4, SLC16A3, NDST1, A4GNT, ETNPPL, HAGHL, SLC25A3, SPHK2, SLC35C1, SYNJ1, SLC12A3, ATP5MF, FBP1, MPO, B4GALNT1, COX6B1, RRM2, AQP8, SOD1, ENO2, NDUFS7, MGAT2, CYP27A1, PDE6D, HS6ST1, SLC25A5, SLC13A2, HS3ST6, DGKE, MTMR3, ADCY8, TKT, ACSS1, EHMT2, MLYCD, SLC9A1, PLA2G2F, PMVK, SLC27A3, GSS, ST3GAL3, ACP1, ATP6V1C2, ALG6, HSD11B1, GAL3ST1, CA14, CHSY1, ATP5F1B, SLC17A8, XYLT2, COMTD1, TCIRG1, CA13, SLC24A3, PIK3R3, PLCD1, DHCR7, MAT2A, ETNK2, ATP5PD, PLCB3, COX6B2, ALDH4A1, ITPKC, PFKFB2, SLC9A3, PTDSS2, LDHAL6B, CRLS1, ALDH1A2, DLAT, PPCS, PGLS, GCAT, MAN2C1, OCRL, PIGX, GPT, IP6K3, SLC25A6, MOGAT2, PMM1, CAT, TMEM54, ACP2, GMDS, AACS, CA5B, COX7C, ACMSD, ACLY, SGPP1, MGAT4A, CYP8B1, DMGDH, HS3ST1, CHPF2, GDA, PIGG, HGD, INPPL1, PLCB4, CPT2, GGH, EHHADH, IDUA, SLC12A5, PDE4B, PIGS, ATP6V0A4, ADCY10, PANK4, PIGM, ATP5F1C, CHPT1, GALT, PLA2G2E, SLC22A4, NDUFB6, NDUFA7, NAGS, CYP27B1, PGK2, PLPP1, PRPS2, CES2, FUT1, MAOB, HK3, PLA2G1B, GCLM, CROT, SLC19A1, GPAM, SLC26A9, SLC6A6, MDH2, PAFAH1B1, ACOT12, TGDS, ALAS2, PIP4K2B, PLPBP, B3GALT5, CYP4A11, RWDD2A, MGST3, SI, ADCY3, RPE, COASY, SLC6A1, AGPAT3, SLC32A1, AMPD3, HK2, PHYH, SGMS1, SLC6A8, LTA4H, PDE9A, OGDH, GNPDA1, PPA1, MCEE, DCK, SCLY, MANSC1, CHSY3, GPX2, PDHA2, ATP6V1B1, SRD5A2, SLC22A1, ATP6V1G2, GCH1, ATP6V1E1, HPD, GCLC, SLC13A1, SYNJ2, ATP2B3, GGT1, G6PD, ATP1A3, PFKL, HS2ST1, ALPP, ACOX1, HAS1, UROD, LSS, INPP5D, HPRT1, PIP4K2A, SLC27A5, GALK2, ALDH2, NDUFA1, MT-ND4, GFUS, SRM, LIPC, SORD, HS6ST3, RPN2, OAT, ST6GALNAC1, ADCY9, TBXAS1, PDE11A, SLC5A3, GCDH, UCP2, LIPG, GALNT13, SLC16A2, CA3, SLC17A6, CYP11B2, FPGT, ADH1C, SLC7A9, DDO, GPAA1, ALDH1L1, HAAO, CYC1, AQP9, PLA2G6, ACAD10, CTH, ST6GAL1, ALOX15B, AMACR, SLC9A7, PGAM2, PCYT1B, CKB, NME4, ST3GAL5, PLA2G2A, TPK1, KHK, PIGL, PTEN, GCNT2, CYP1A1, RDH13, SLC5A12, SLC26A4, PAPSS1, GUK1, ABCC1, PIK3CA, UROC1, PMM2, SLC17A3, FDFT1, MOXD1, RENBP, RDH16, PIGU, SLC7A11, ENPP2, SULT2A1, CYP7A1, CSGALNACT1, AGMAT, BHMT, SLC6A5, SOAT1, SLC6A14, GUCY1A1, NT5C2, ACAD8, CKMT1B, SUCLG1, GPT2, PIGA, DNMT1, H6PD, CHST2, SPCS1, SLCO2B1, B4GALT5, TYMP, GMPPA, HS3ST3A1, AOC2, ATP6V1F, MT-CO3, PIK3C2A, TDO2, ACADSB, SPTLC2, GCNT3, NDUFC1, NDUFS2, ATP6V1E2, ENTPD4, NOS3, NME3, PTS, IVD, SLC7A7, CYP4F3, VNN1, PCCB, PIK3C2G, CA12, ASL, ADCY6, ATP6V0A1, B4GALT1, PTGES2, SLC29A2, ST6GALNAC5, NDUFB8, SLC33A1, UGT2B17, GGPS1, CKM, OLAH, ST8SIA1, ETNK1, NDUFA10, DUT, LALBA, SLC16A8, PANK1, SLC7A8, HMGCS1, ST8SIA5, PCYT1A, EXTL2, MAT1A, MTAP, MMAA, PIGZ, BLVRA, TYRP1, CYP3A4, AHCYL2, ATP5MG, ACY3, P4HA2, COQ3, PCK1, G6PC1, AADAC, GPD2, CYP4F12, HS3ST3B1, COX6A2, CYP17A1, PIK3R2, ALOX15, GMPPB, GCNT1, MGAT4B, HS6ST2, B3GNT8, TYR, GAPDH, UAP1L1, RBKS, SHMT1, SLC25A13, HMGCS2, BAAT, SLC35B4, PYGM, ATIC, ALPL, RDH11, PDHB, SLC7A2, SLC5A7, IDI2, CHST3, DGKH, SLC25A16, DCT, ST6GALNAC2, CTSA, AHCY, CHST6, ALDH3A1, ALDH1A1, ASAH1, NEU4, MAOA, GNPAT, CHPF, EXTL3, MPI, CPT1C, CYP3A5, ACADS, SLC2A8, CDIPT, SLCO3A1, GCSH, ATP5F1D, SLC2A6, UGT1A8, PLA2G5, HSD17B4, UCK1, EXT2, CTPS2, GNPNAT1, CSGALNACT2, SLC34A1, MT-ND4L, PIK3CG, ACO2, SLC17A4, BCKDHB, CA7, GYG1, MTHFS, UPB1, ATP5F1A, ABCB4, CA1, ANPEP, CDO1, SLC6A2, SLC22A5, GSTM1, OTC, UEVLD, LPL, ACAT2, PDE8A, PIGN, LIPF, CDS2, EXTL1, PPCDC, SLC38A2, B4GALT2, INMT, PAICS, ADH4, PDE7B, CA9, SLC19A2, CYP2C8, GPAT4, PLD2, PRPS1L1, PLCZ1, DGKI, ACOT8, ALDH3A2, RDH14, UCP1, GALNT15, ENTPD2, B3GALT4, OXCT2, RDH5, AMPD1, GATM, INPP4A, PKM, SLC18A2, IDH3A, CPT1A, RPIA, SLC6A4, AKR1C1, PIGQ, NOS1, AUH, GALNT7, MCCC2, UQCRH, COQ7, PLCG2, DDOST, ADCY2, HAL, DUOX2, ISYNA1, UCK2, BTD, PNPO, NSF, SLC26A11, PIP4K2C, HSD17B2, DAO, IMPA2, B3GNT3, SHMT2, PTGES, ACY1, GLDC, HMGCLL1, GK, CYP2C19, DPYD, ALPG, CYBRD1, GPX1, ACAA1, SLC26A1, ATP1B3, SLC43A2, ATP6V1C1, LRAT, PYCR1, RRM1, PDE1C, SLC13A3, GPI, ABCC4, ST3GAL6, CYP2E1, FECH, PLA2G10, PNMT, SLCO1B3, TPO, ACSM1, LCT, SLC7A10, KMT2C, PHOSPHO1, PDE7A, PDHA1, CA2, RDH12, LDHB, NUDT2, CYP2A13, PIP5K1B, SLC25A12, DNMT3B, TKTL2, PGAP1, PFKFB4, CYP46A1, MOGS, ELOVL4, QDPR, IDI1, GMPS, CYP39A1, TAT, SLC17A2, SLC34A3, PFAS, ETFDH, DLD, AHCYL1, COX7B, SLC7A5, LDHC, CYP4F2, HSD3B7, MAN1A1, NEU2, SLCO2A1, SMS, DGKD, CYP21A2, MTHFD2, CAD, SULT1A2, MANBA, SC5D, SLC10A1, ATP4A, PIK3C3, ADCY5, ADA, SLC7A6, NDUFA12, GNS, RFK, PAPSS2, SLC7A1, ALDOA, NT5E, ALPI, TH, GBA1, SLC26A8, B4GALT7, PANK3, ATP4B, ME1, KYNU, CYP1A2, ATP5MC3, PTGS1, GFPT2, SLC24A4, SLC19A3, PC, HCST, ADK, BCO1, MT-ND3, AMY1B, DGKG, ADHFE1, GAPDHS, PRDX3, ENPP1, PIK3CB, KMT5A, GGT5, SLC26A7, AADAT, PTGDS, DPYSL2, DGKA, ABCA1, CYP51A1, FOLR1, COX4I2, PI4KB, AGA, AANAT, GLS2, DLST, NAGK, UGT2B28, STARD3, PIK3R1, ACADM, AK3, COX7A2L, SOD3, SDHC, ENGASE, GBGT1, PGAM1, ATP6V1A, TMLHE, NT5C, IMPDH1, MDH1, ITPKA, GALC, PRODH2, MAT2B, GUSB, XDH, ATP6V0C, DCTD, B3GALNT1, ENTPD1, MAN1C1, MTR, ADH6, PYCR3, PGM1, SPCS3, HS3ST4, HSD3B2, PPAT, SLC2A7, CHIA, SLC2A2, ATP6V1B2, IDH2, FADS2, SLC9A2, GFPT1, ATP1B2, KDSR, ECHDC2, ENTPD5, GK3, CBR1, SLC12A2, PLCD4, MAN1A2, HK1, FDPS, GSR, SLC5A1, SLC28A1, SARDH, SLC46A1, MGAM, SLC6A9, PTDSS1, CHST7, GMPR2, ME3, PDE8B, PTGR3, IP6K2, AOX1, THNSL1, DGKQ, ACSL3, ATP6V1H, KYAT1, ECHS1, PLCL1, AMPD2, GPX6, PIP5K1A, PDXP, MTHFD1, GALNT14, TPI1, SLC25A1, DPM2, PLPP3, NME7, SPTLC1, AGPAT1, PLCB2, GLUL, HSD17B1, GALNT2, SLC9A8, CYP2C9, CMPK1, B3GNT2, ATP5F1E, SMPD3, B4GALT3, MAN2B1, SLC2A13, P4HA1, PCCA, TXNRD1, PLCH2, NDUFB4, PLCG1, COXFA4, FLAD1, PSPH, NDUFS6, GALNT1, SCP2, PI4KA, NDUFB3, G6PC3, AMY1A, PLD1, SLC27A1, PIPOX, HLCS, CYP24A1, SLC16A1, SLC18A1, NDUFS4, ATP1A4, ACOT2, ST3GAL1, ECI1, NDUFA13, UST, CBS, MVK, B3GAT2, NNMT, ATP6V1D, SGSH, HSD17B8, SLC25A4, DOLPP1, GALNT10, G6PC2, CHKA, PDE6A, COX8A, CS, CPS1, SLC29A1, BHMT2, ADCY7, GALK1, SLC25A22, DNMT3A, FPGS, HEXA, THTPA, PIKFYVE, ACSS2, ADCY1, DUOX1, SLC1A5, SLC25A21, ALDH7A1, PIK3C2B, TRDMT1, ADSS1, UAP1, IDO1, HNMT, C1GALT1, GOT1, TK1, IPMK, NDUFA9, HMBS, ADSL, NDUFB7, SUCLG2, CYP2F1, CYP2D6, ARG1, BCKDHA, EPX, ENTPD6, UXS1, GUCY2C, PGD, PIGK, ALAD, NDUFS8, PANK2, CHST12, SLC5A8, EHMT1, NME6, SLC5A10, ATP6V0E1, PIGO, LCAT, ALDH1B1, ACAT1, PLA2G4A, COX6C, CYP4F8, PLA2G12A, PHGDH, CYB5D1, PYGB, SLC2A14, PSAT1, MT-ND5, SLC25A10, SLC25A19, AOC3, SLC27A2, HDC, SGPL1, GALNT3, LDHA, BDH1, AASS, ACAD9, PCYT2, SLC17A1, ATP6V0A2, B3GAT1, SLC25A20, GALNT6, ALDH9A1, PLPP2, HSD11B2, NANS, NDUFV3, ALDH6A1, ABCB11, ADH7, GLS, ITPKB, PLOD2, NADSYN1, ALDH3B1, NSDHL, SLC1A2, SLC24A2, HAO2, HMOX2, SLC14A1, TYMS, SPCS2, HSD17B7, DGKZ, AK2, B3GNT4, PGM2, ADSS2, INPP5J, GRHPR, SLC14A2, PGK1, PIGF, PDE10A, ATP1B4, CRAT, AMD1, ATP5PB, UQCRC2, PEMT, ACSL4, MT-CO2, B3GALT6, GYS1, PFKFB1, COQ6, HSD3B1, SLC34A2, ACACB, SPR, NDUFA2, ALG2, CHAT, ATP5PF, ALOX5, DHFR, GLA, SLC7A3, IMPDH2, NEU1, CLC, DBH, SLC9A4, SUV39H2, PISD, PIGH, SLC35A3, HMGCL, ALDOB, FCSK, B3GNT7, UGCG, SUV39H1, COQ2, ACO1, CLYBL, HAS2, CDS1, P4HB, SLC5A11, ATP2B1, PDE4C, PNLIPRP1, ACAD11, NME1, NPR1, ACOX3, ALG5, ATP6V0D2, ODC1, CYP19A1, PNPLA4, VNN2, SLC2A12, SLC4A7, NMNAT2, COX7A2, ADH1B, GAMT, ADH5, SLC29A3, CERK, SLC6A13, GALNT11, ESD, MAN1B1, NPR2, B3GNT6, DPYSL3, RHAG, PPA2, SLC35A1, ITPA, CHST14, MGST2, PDE5A, SDHB, PIGT, DTYMK, SLC5A6, NDUFB9, SDHD, FUT3
